Paper: PMC10100056
Source: Rummagene, which extracts columns of genes from supplementary tables. Genes are given as human symbols even where the study used another organism, and not in the table's order.

Column: NAN-49-0-s001.docx-4-Target_gene
Caption: patients. All samples and the experiments they used are listed in supporting information Table **S1**  Supplementary Figure 1. Volcano plot displaying the differentially expressed miRNAs in PD compared to controls (adjusted p‐value <0.05). The x‐axis shows the miRNA expression levels in Log2FoldChange (Log2FC) and the y‐axis shows the significance levels of the miRNA expression in ‐log10 (Adj. p‐value). In total 9 miRNAs were found to be under expressed (blue) and 3 miRNAs were found to be overexpressed (red). Figure S2. Expression of cell type markers in RNA sequencing cohort using RT‐qPCR. A. Microglia marker (IBA1) expression in white matter (WM). B. Astrocytes marker (GFAP) in white matter. C. IBA1 expression in grey matter (GM). D. GFAP expression in grey matter. E. Neuron marker (NeuN) expression grey matter for the samples used in the RNA sequencing cohort. Expression is shown as N0 ratio, comparing control and PD group. No differential expression was found between any control and PD groups after Mann–Whitney non‐parametric t‐tests. Figure S3. Receiver operating characteristic (ROC) curve analysis and violin plots of miR‐543 for PD4 and PD5/6. A. ROC curve analysis showed a 66.7% specificity and 83.3% sensitivity for miR‐543 in discriminating between the control group and the PD4 group, corresponding to an AUC of 0.759. B. For the discrimination between the control group and PD5/6, miR‐543 showed a 100% specificity and 40% sensitivity corresponding to an AUC of 0.733. X‐axis ROC curve: 100‐specificity in percentage (%); Y‐axis ROC curve: sensitivity in percentage (%). X‐axis violin plot: groups; Y‐axis violin plot: Normalized expression. Control: n = 9, PD4: n = 6, PD5/6: n = 10, PDD5/6: n = 10. Figure S4. Receiver operating characteristic (ROC) curve analysis and violin plots of let‐7e‐3p for all PD groups combined, PD4, PD5/6 and PDD5/6. A. ROC curve analysis showed a 77.8% specificity and 46.2% sensitivity for let‐7e‐3p in discriminating between the control group and all PD groups combined, corresponding to an AUC of 0.487. B. For the discrimination between the control group and PD4, let‐7e‐3p showed a 77.8% specificity and 66.7% sensitivity corresponding to an AUC of 0.630. C. A ROC curve analysis showed 77.8% specificity and 50% sensitivity for let‐7e‐3p in discriminating between the control group and PD5/6, corresponding to an AUC of 0.489. D. For the discrimination between the control group and PDD5/6, let‐7e‐3p showed a 77.8% specificity and 50% sensitivity corresponding to an AUC of 0.556. X‐axis ROC curve: 100‐specificity in percentage (%); Y‐axis ROC curve: sensitivity in percentage (%). X‐axis violin plot: groups; Y‐axis violin plot: Normalized expression. Control: n = 9, PD4: n = 6, PD5/6: n = 10, PDD5/6: n = 10. Figure S5. SIRT1 mRNA expression in white and grey matter in controls and across PD groups. A. White matter expression of SIRT1 mRNA in the control group and 3 PD groups. B. Grey matter expression of SIRT1 mRNA in the [...]
Genes (24): A4GNT, CDNF, CSNK2A2, EIF3E, EXOC8, FUBP3, GREM2, IMPG1, ISCA2, LSR, NDUFC1, NUP37, NUP62CL, PHC1, PHOX2B, RAB2B, SH3BP5, SPOPL, SRP19, SUMO2, TMEM163, TUT7, ZNF503, ZNF90

Column: NAN-49-0-s001.docx-6-Target_gene
Genes (28): BTG1, C11orf52, CREB3L4, CSAG1, EID3, EIF5A, EIF5AL1, EXOSC8, GLOD4, HNRNPA0, KCTD18, KLHDC1, LACTB2, OAF, PABIR2, RGS21, RHOXF2, RHOXF2B, RNF13, SLC26A5, SMIM15, TCEAL1, TEX30, THBS4, TMEM70, TXNL4A, WIF1, ZNF17

Column: NAN-49-0-s001.docx-8-Target_gene
Genes (29): AKAP5, B3GALT1, CEP15, CTDSPL, CYB5R4, CYP3A5, DLX1, EIF1, EIF4A2, FBXO34, FBXO47, FMNL2, GPBP1, IL1A, ING1, KIN, LRRC8D, MTARC2, NANP, NMT2, PCBP1, RNF115, SCP2, SDF2L1, SERPINI1, SIRT1, TAF13, TMEM203, TNFSF11
